Paper: PMC10515820
Gene lists read by software from the paper's tables and supplementary files (Rummagene). Names were converted to human gene symbols, whatever the organism studied; row order is not kept.

Column: media-1.xlsx-GTEx_Immune_Inflamm-Unnamed_4
Caption: immune genes, we analyzed long-read transcriptomic datasets published for macrophages26 and healthy human tissues27 (**Table S1**)
Genes (351): ABCC2, ABCE1, ABCF1, ACAA1, ACER3, ACTR10, ACTR3, ADGRE2, ADGRG3, ADM2, AGER, AHCY, AIM2, AKNA, ALAD, ALDOA, ALPK1, AMPD3, ANKRD42, ANPEP, ANXA1, ANXA2, APBB1IP, APOA1, APOBEC3A, APOBEC3C, APOL1, ARG2, ARHGEF2, ARPC1B, ARPC2, ARRB2, ASAH1, ATG7, ATM, ATP6V0A1, ATP7A, BAG6, BCL6, BIRC2, BST1, BTN2A1, BTN2A2, BTN3A2, BTNL9, C2, C3, C4BPA, C8A, CACNB3, CADM1, CALCOCO2, CAMK2B, CAMK2G, CAPN1, CASP4, CCL15, CCN4, CCR1, CCR6, CD200, CD209, CD276, CD300LF, CD33, CD4, CD40, CD55, CD59, CD5L, CD74, CD84, CDC42, CDH5, CELF1, CHID1, CLEC7A, COL1A1, CPN2, CPNE1, CREB1, CRP, CSNK2B, CTSB, CTSH, CTSK, CXCL16, CXCR1, CXCR2, CYBC1, CYFIP2, DAPK3, DCLRE1C, DDOST, DDX3X, DEGS1, DGKZ, DHX36, DHX58, DNAJA3, DNASE1, DNASE1L1, DNASE2, DSN1, DUOXA1, DYSF, EEF2, EIF2AK1, EIF2AK2, EIF2B3, ENPP3, ERAP2, ERCC1, EXO1, EXOSC9, F8, FAS, FCAR, FCGR2B, FFAR4, FGA, FGB, FGL1, FGR, FN1, FPR2, G3BP1, GAA, GALNS, GBA1, GBP2, GHDC, GLA, GP2, GPBAR1, GPR176, GPR84, GPS2, HDAC5, HFE, HLA-F, HMOX2, HPX, HRH1, HSP90AA1, HYAL1, IFITM3, IFNAR2, IFNAR2-IL10RB, IKBKB, IKBKE, IL10RB, IL12RB1, IL17RE, IL18, IL18BP, IL1R1, IL23R, IL27RA, IL33R, IQGAP1, IRAK1, IRAK2, IRAK4, IRF1, IRF5, IRF9, ITGAM, ITGAX, KHDRBS1, KLK7, KLRK1, LACC1, LAIR1, LAT2, LDLR, LGALS1, LIAS, LIG4, LILRA2, LILRA6, LILRB2, LILRB3, LILRB4, LRP1, LST1, LTBR, MAD2L2, MADCAM1, MAGT1, MAN2B1, MAPK13, MAPT, MASP1, MASP2, MAVS, MCOLN1, MCOLN2, MEF2C, MFNG, MME, MOG, MOSPD2, MR1, MS4A2, MSH2, MX1, MX2, MYLK3, MYO1C, NAIP, NAMPT, NBN, NDST1, NFKBID, NFX1, NONO, NR1H2, NUB1, NUPR1, OGG1, OPTN, P2RX1, PAWR, PCBP2, PCK1, PER1, PILRB, PLA2G4C, PLA2G5, PLAUR, PLD1, PLD3, PLEKHA1, PLSCR1, PML, POLR3A, POLR3C, POLR3F, PPARA, PPIE, PQBP1, PRDX1, PRDX2, PRKACA, PRKAR2A, PRKCH, PRKRA, PSMB10, PSMC3, PSMC5, PSMC6, PSMD12, PSMD2, PSMD3, PSMD5, PSME1, PSME2, PTAFR, PTGDR2, PTGFR, PTGIS, PTGS1, PTK2, PTPN11, PTPN2, PVR, RAB18, RAB27A, RAB29, RAP1B, RASGRP2, RBCK1, REL, RIOK3, RNF125, RNF135, RNF31, RPL13A, RPL30, RPS3, RPS6, RSAD2, S100A11, SAA1, SAA2, SCIMP, SERINC5, SERPINB1, SERPINB9, SERPING1, SHLD1, SIGLEC10, SIGLEC14, SIRT2, SLC11A1, SLC15A2, SLC2A3, SLC44A2, SP100, SPG21, SPHK2, ST3GAL1, STAT2, STAT3, STAT6, STBD1, STING1, STOM, STX4, STX8, STXBP1, STXBP4, TAPBP, TBXA2R, TCF7, TESPA1, TFE3, TFEB, TFR2, TGFB1, TIMP1, TIRAP, TLR4, TMBIM1, TMEM106A, TMEM63A, TNFRSF1A, TOM1, TRAFD1, TREM1, TRIM22, TRIM26, TRIM38, TRIM4, TRIM5, TSC1, TSPAN14, TUBB, TYK2, UBE2K, UGT1A1, UGT1A4, UGT1A6, ULBP1, ULBP3, USP14, VSIR, WIPF2, XAF1, YWHAZ

Column: media-1.xlsx-GTEx_Immune_Inflamm-Unnamed_6
Caption: immune genes, we analyzed long-read transcriptomic datasets published for macrophages26 and healthy human tissues27 (**Table S1**)
Genes (350): ABCC2, ABCE1, ABCF1, ACAA1, ACER3, ACTR10, ACTR3, ADGRE2, ADGRG3, ADM2, AGER, AHCY, AIM2, AKNA, ALAD, ALDOA, ALPK1, AMPD3, ANKRD42, ANPEP, ANXA1, ANXA2, APBB1IP, APOA1, APOBEC3A, APOBEC3C, APOL1, ARG2, ARHGEF2, ARPC1B, ARPC2, ARRB2, ASAH1, ATG7, ATM, ATP6V0A1, ATP7A, BAG6, BCL6, BIRC2, BST1, BTN2A1, BTN2A2, BTN3A2, BTNL9, C2, C3, C4BPA, C8A, CACNB3, CADM1, CALCOCO2, CAMK2B, CAMK2G, CAPN1, CASP4, CCL15, CCN4, CCR1, CCR6, CD200, CD209, CD276, CD300LF, CD33, CD4, CD40, CD55, CD59, CD5L, CD74, CD84, CDC42, CDH5, CELF1, CHID1, CLEC7A, COL1A1, CPN2, CPNE1, CREB1, CRP, CSNK2B, CTSB, CTSH, CTSK, CXCL16, CXCR1, CXCR2, CYBC1, CYFIP2, DAPK3, DCLRE1C, DDOST, DDX3X, DEGS1, DGKZ, DHX36, DHX58, DNAJA3, DNASE1, DNASE1L1, DNASE2, DSN1, DUOXA1, DYSF, EEF2, EIF2AK1, EIF2AK2, EIF2B3, ENPP3, ERAP2, ERCC1, EXO1, EXOSC9, F8, FAS, FCAR, FCGR2B, FFAR4, FGA, FGB, FGL1, FGR, FN1, FPR2, G3BP1, GAA, GALNS, GBA1, GBP2, GHDC, GLA, GP2, GPBAR1, GPR176, GPR84, GPS2, HDAC5, HFE, HLA-F, HMOX2, HPX, HRH1, HSP90AA1, HYAL1, IFITM3, IFNAR2, IKBKB, IKBKE, IL10RB, IL12RB1, IL17RE, IL18, IL18BP, IL1R1, IL23R, IL27RA, IL33R, IQGAP1, IRAK1, IRAK2, IRAK4, IRF1, IRF5, IRF9, ITGAM, ITGAX, KHDRBS1, KLK7, KLRK1, LACC1, LAIR1, LAT2, LDLR, LGALS1, LIAS, LIG4, LILRA2, LILRA6, LILRB2, LILRB3, LILRB4, LRP1, LST1, LTBR, MAD2L2, MADCAM1, MAGT1, MAN2B1, MAPK13, MAPT, MASP1, MASP2, MAVS, MCOLN1, MCOLN2, MEF2C, MFNG, MME, MOG, MOSPD2, MR1, MS4A2, MSH2, MX1, MX2, MYLK3, MYO1C, NAIP, NAMPT, NBN, NDST1, NFKBID, NFX1, NONO, NR1H2, NUB1, NUPR1, OGG1, OPTN, P2RX1, PAWR, PCBP2, PCK1, PER1, PILRB, PLA2G4C, PLA2G5, PLAUR, PLD1, PLD3, PLEKHA1, PLSCR1, PML, POLR3A, POLR3C, POLR3F, PPARA, PPIE, PQBP1, PRDX1, PRDX2, PRKACA, PRKAR2A, PRKCH, PRKRA, PSMB10, PSMC3, PSMC5, PSMC6, PSMD12, PSMD2, PSMD3, PSMD5, PSME1, PSME2, PTAFR, PTGDR2, PTGFR, PTGIS, PTGS1, PTK2, PTPN11, PTPN2, PVR, RAB18, RAB27A, RAB29, RAP1B, RASGRP2, RBCK1, REL, RIOK3, RNF125, RNF135, RNF31, RPL13A, RPL30, RPS3, RPS6, RSAD2, S100A11, SAA1, SAA2, SCIMP, SERINC5, SERPINB1, SERPINB9, SERPING1, SHLD1, SIGLEC10, SIGLEC14, SIRT2, SLC11A1, SLC15A2, SLC2A3, SLC44A2, SP100, SPG21, SPHK2, ST3GAL1, STAT2, STAT3, STAT6, STBD1, STING1, STOM, STX4, STX8, STXBP1, STXBP4, TAPBP, TBXA2R, TCF7, TESPA1, TFE3, TFEB, TFR2, TGFB1, TIMP1, TIRAP, TLR4, TMBIM1, TMEM106A, TMEM63A, TNFRSF1A, TOM1, TRAFD1, TREM1, TRIM22, TRIM26, TRIM38, TRIM4, TRIM5, TSC1, TSPAN14, TUBB, TYK2, UBE2K, UGT1A1, UGT1A4, UGT1A6, ULBP1, ULBP3, USP14, VSIR, WIPF2, XAF1, YWHAZ

Column: media-1.xlsx-GTEx_Cytokine_signaling-Unnamed_4
Caption: immune genes, we analyzed long-read transcriptomic datasets published for macrophages26 and healthy human tissues27 (**Table S1**)
Genes (220): ABCD4, ACTR3, AGER, AIM2, ALAD, ALDH1A2, ANKRD42, ANXA1, ANXA4, APOA1, ARG2, ARHGEF2, ARRB2, ASAH1, ATIC, AZI2, BCL6, BIRC2, BSG, BSPRY, BTN2A1, BTN2A2, BTN3A2, BTNL9, C3, CADM1, CALCOCO2, CARD8, CASP4, CCBE1, CCL15, CCN4, CCR1, CCR6, CD200, CD276, CD300LF, CD33, CD4, CD40, CD55, CD74, CD84, CDC42, CDK4, CHID1, CKLF, CLEC7A, CNOT9, COL1A1, CPNE1, CREB1, CRP, CSF2RA, CSF2RB, CSF3R, CSNK2B, CTSK, CXCL16, CXCR1, CXCR2, DAPK3, DCSTAMP, DDIT3, DDOST, DDX3X, DHX36, DHX58, DNAJA3, EEF1E1, EIF2AK2, ETV3, FAS, FCAR, FCGR2B, FFAR4, FGB, FGR, FLOT1, FN1, G3BP1, GBA1, GBP2, GPS2, HELLS, HFE, HLA-F, HNRNPU, HPX, HSP90AA1, HYAL1, IFITM3, IFNAR2, IFNAR2-IL10RB, IKBKB, IKBKE, IL10RB, IL11, IL11RA, IL12RB1, IL17RB, IL17RE, IL18, IL18BP, IL1R1, IL23R, IL24, IL27RA, IL33R, ILK, INHBE, IQGAP1, IRAK1, IRAK2, IRAK4, IRF1, IRF5, KAT5, KDM5B, KLRK1, LACC1, LEPR, LILRA2, LILRB2, LILRB4, LIMS1, MAPK13, MAPKBP1, MAVS, MCOLN2, MME, MOG, MORC3, MX1, MX2, MYLK3, MYO1C, NAIP, NAMPT, NDRG2, NFYB, NPNT, NPR2, NR1H2, NUB1, P2RX7, PCK1, PCK2, PDE1B, PDIA3, PER1, PLD3, PLSCR1, PML, PNPT1, POLR3A, POLR3C, POLR3F, PPARA, PPP2CB, PQBP1, PRKACA, PTAFR, PTGIS, PTPN11, PTPN2, RABGEF1, RBMX, REL, RIOK3, RNF125, RNF135, RNF216, RPL13A, RPS3, RSAD2, SAA1, SCIMP, SELPLG, SERPINB1, SHMT1, SLC11A1, SP100, SPHK2, SRM, STAT2, STAT3, STAT6, STING1, STX4, STX8, STXBP1, STXBP4, TAF9, TCF7, TEX14, TGFB1, THNSL2, TIMP1, TIRAP, TLR4, TMEM106A, TNFRSF11B, TNFRSF18, TNFRSF1A, TNFRSF25, TRAF4, TRIM38, TRIM63, TYK2, UBE2G2, UBE2K, VSIR, WBP1L, XAF1, YBX3, ZBTB25, ZBTB35, ZBTB6, ZNF675

Column: media-1.xlsx-GTEx_Cytokine_signaling-Unnamed_6
Caption: immune genes, we analyzed long-read transcriptomic datasets published for macrophages26 and healthy human tissues27 (**Table S1**)
Genes (219): ABCD4, ACTR3, AGER, AIM2, ALAD, ALDH1A2, ANKRD42, ANXA1, ANXA4, APOA1, ARG2, ARHGEF2, ARRB2, ASAH1, ATIC, AZI2, BCL6, BIRC2, BSG, BSPRY, BTN2A1, BTN2A2, BTN3A2, BTNL9, C3, CADM1, CALCOCO2, CARD8, CASP4, CCBE1, CCL15, CCN4, CCR1, CCR6, CD200, CD276, CD300LF, CD33, CD4, CD40, CD55, CD74, CD84, CDC42, CDK4, CHID1, CKLF, CLEC7A, CNOT9, COL1A1, CPNE1, CREB1, CRP, CSF2RA, CSF2RB, CSF3R, CSNK2B, CTSK, CXCL16, CXCR1, CXCR2, DAPK3, DCSTAMP, DDIT3, DDOST, DDX3X, DHX36, DHX58, DNAJA3, EEF1E1, EIF2AK2, ETV3, FAS, FCAR, FCGR2B, FFAR4, FGB, FGR, FLOT1, FN1, G3BP1, GBA1, GBP2, GPS2, HELLS, HFE, HLA-F, HNRNPU, HPX, HSP90AA1, HYAL1, IFITM3, IFNAR2, IKBKB, IKBKE, IL10RB, IL11, IL11RA, IL12RB1, IL17RB, IL17RE, IL18, IL18BP, IL1R1, IL23R, IL24, IL27RA, IL33R, ILK, INHBE, IQGAP1, IRAK1, IRAK2, IRAK4, IRF1, IRF5, KAT5, KDM5B, KLRK1, LACC1, LEPR, LILRA2, LILRB2, LILRB4, LIMS1, MAPK13, MAPKBP1, MAVS, MCOLN2, MME, MOG, MORC3, MX1, MX2, MYLK3, MYO1C, NAIP, NAMPT, NDRG2, NFYB, NPNT, NPR2, NR1H2, NUB1, P2RX7, PCK1, PCK2, PDE1B, PDIA3, PER1, PLD3, PLSCR1, PML, PNPT1, POLR3A, POLR3C, POLR3F, PPARA, PPP2CB, PQBP1, PRKACA, PTAFR, PTGIS, PTPN11, PTPN2, RABGEF1, RBMX, REL, RIOK3, RNF125, RNF135, RNF216, RPL13A, RPS3, RSAD2, SAA1, SCIMP, SELPLG, SERPINB1, SHMT1, SLC11A1, SP100, SPHK2, SRM, STAT2, STAT3, STAT6, STING1, STX4, STX8, STXBP1, STXBP4, TAF9, TCF7, TEX14, TGFB1, THNSL2, TIMP1, TIRAP, TLR4, TMEM106A, TNFRSF11B, TNFRSF18, TNFRSF1A, TNFRSF25, TRAF4, TRIM38, TRIM63, TYK2, UBE2G2, UBE2K, VSIR, WBP1L, XAF1, YBX3, ZBTB25, ZBTB35, ZBTB6, ZNF675

Column: media-1.xlsx-GTEx_Type_I_IFN-Unnamed_4; media-1.xlsx-GTEx_Type_I_IFN-Unnamed_6
Caption: immune genes, we analyzed long-read transcriptomic datasets published for macrophages26 and healthy human tissues27 (**Table S1**)
Genes (36): AZI2, DDX3X, DHX36, DHX58, FLOT1, G3BP1, HSP90AA1, IFITM3, IFNAR2, IKBKE, IRAK1, IRF1, IRF5, MAVS, MORC3, MX1, POLR3A, POLR3C, POLR3F, PQBP1, PTPN11, PTPN2, REL, RIOK3, RNF125, RNF135, RNF216, SP100, STAT2, STING1, TIRAP, TLR4, TRIM38, TYK2, UBE2K, XAF1

Column: media-1.xlsx-Macrophages_all_exonized_TEs-Unnamed_4
Caption: immune genes, we analyzed long-read transcriptomic datasets published for macrophages26 and healthy human tissues27 (**Table S1**)
Genes (743): AAMDC, AAR2, ABCA5, ABHD12, ABL2, ACAA1, ACO2, ACOT2, ACVR1, ACYP2, ADAM10, ADARB1, ADCY3, ADK, ADTRP, AHI1, AHNAK, AK2, AK8, ALDH4A1, ALG8, ANAPC10, ANAPC15, ANAPC16, ANGEL1, ANKRD9, ANXA1, ANXA11, AP3M1, APBB1IP, APIP, APOC2, APOL2, APOL6, APOO, APTX, ARFIP2, ARHGAP25, ARIH2, ARL15, ARL17A, ARMC8, ARPC1B, ARSB, ASAH1, ASCC1, ASPH, ATG10, ATG13, ATG7, ATOX1, ATP5MK, ATP9B, AURKA, AZI2, B4GALT7, BAALC, BABAM2, BANP, BCAP29, BCL7B, BDH2, BECN1, BIRC5, BIRC6, BLVRA, BLZF1, BPGM, BRK1, BRWD1, BTAF1, BTBD7, BTG3, BUD31, C12orf76, C1orf50, C2orf69, C5AR1, C5orf22, C5orf63, CAB39L, CAMK1, CANT1, CAPN7, CASP7, CASP8, CBFB, CBLB, CBR3, CBR4, CCDC12, CCDC127, CCDC82, CD300C, CD300LF, CD302, CDADC1, CDK16, CENPK, CERS5, CFDP1, CFH, CFLAR, CHAMP1, CHCHD4, CIRSR, CIZ1, CLDND1, CLEC12A, CLEC19A, CLEC3B, CLEC4A, CLEC7A, CLN5, CMC2, CMKLR1, CNPY2, CNTRL, COA1, COA8, COLGALT1, COMMD2, COPG1, COQ2, COQ5, COX11, COX14, COX15, COX6B1, COX7B, CPM, CPNE3, CPPED1, CREB3L2, CREM, CRYZL1, CSAG3, CSF2RA, CSF3R, CSTF3, CTSB, CTSS, CXCL16, CYB5R5, CYP7B1, CYRIB, CYTH1, CYTH4, CYTL1, DAB2, DAP3, DCLRE1C, DCP1A, DCP2, DDX60L, DEMA1, DGKA, DGLUCY, DHRSX, DHX16, DHX30, DIABLO, DLEU7, DMAC2L, DNAAF1, DNAJC25, DNAL1, DPEP2, DPM1, DPP8, DPY30, DUSP18, DYNLRB1, EBAG9, EDC3, EED, EEF1AKMT2, EFHC2, EIPR1, ELOF1, EMC2, EMC3, EML4, ENPP2, EPHB6, ERV3-1, ERVK3-1, ETFRF1, ETV7, EXD2, EXOSC9, FADS2, FAM120AOS, FAM168B, FAM222B, FAM3A, FARSB, FBLN5, FBXL5, FCAMR, FCGR2A, FFAR2, FGR, FLYWCH1, FOLR3, FOXN3, FPR1, FPR2, FRMD3, FRMD4B, FSD1L, GALNT6, GAPT, GAPVD1, GAS2L3, GBA1, GBP3, GBP4, GBP5, GCA, GDPGP1, GHDC, GIPC1, GK5, GLCE, GLIPR1, GLT8D1, GNL3L, GNPDA1, GPAT3, GPBP1, GPHRB, GPNMB, GPS2, GRAMD1A, GTF2H2, GTF2H2C, GTF2H3, GTF2H5, GTF2I, H2BC12, HACD4, HAUS2, HCK, HDAC8, HDHD3, HEXD, HIBADH, HINFP, HMOX2, HNMT, HRH1, HS3ST2, HSBP1L1, HSDL1, HSPBAP1, IFI27L1, IFIH1, IFIT1, IFNAR2, IFNGR1, IFNGR2, IFT122, IGBP1, IKZF1, IL13RA1, IL15, IL15RA, IL1RAP, IL1RN, IL36B, IL6R, IL6ST, ING5, INHBA, INIP, INO80C, INO80E, INTS12, ISCU, ISY1, ITCH, ITGB3BP, ITPA, JMJD6, KCNAB2, KCNE1, KCNK6, KIAA0040, KIF1B, KLC1, KLHL28, KLHL5, KLHL9, KLRK1, KMO, KMT5B, LAP3, LARS2, LAS1L, LAT2, LGMN, LILRA6, LILRB2, LIPA, LIPT1, LPAR1, LPXN, LRR1, LRRC42, LRTOMT, LUZP1, LY96, LYPLAL1, MAD1L1, MAGED1, MAGED2, MANBAL, MAPK8, MAPKAP1, MARCHF2, MCFD2, MCOLN2, MCTP1, MED27, MED28, METTL2B, METTL8, MFSD12, MGAT1, MILR1, MITD1, MKKS, MLKL, MOB1A, MORF4L2, MPST, MRO, MROH1, MRPL48, MRPS22, MRPS27, MRPS28, MS4A1, MS4A4A, MSRA, MTERF4, MTHFD2, MTIF2, MTIF3, MTMR2, MTRES1, MTSS1, MVD, MX1, N4BP2L1, NAAA, NABP1, NAIP, NASP, NAT1, NBDY, NBN, NBPF10, NBPF14, NCF2, NCK1, NCK2, NDEL1, NDST2, NDUFAF1, NDUFAF4, NDUFC1, NDUFS4, NEK6, NFRKB, NFU1, NFYB, NIPAL4, NKIRAS1, NLE1, NOSIP, NPEPL1, NPL, NQO2, NR3C1, NSDHL, NSL1, NSMCE2, NT5C2, NUB1, NUCB2, NUDC, NUDT1, NUDT7, NUMB, NXPE3, OAT, OCIAD1, OPTN, OSCP1, OSGEP, P2RX4, P2RY6, PAK1, PAK4, PANX1, PAPSS1, PAQR5, PARP11, PARP4, PARP9, PCBP2, PDPK1, PDPN, PDSS1, PDZD11, PELI3, PEX2, PGPEP1, PHF20, PHLDB3, PHTF1, PIAS2, PID1, PIGF, PIK3AP1, PIN1, PIP4K2B, PJA2, PLA2G15, PLA2G4C, PLAGL1, PLEKHA1, PLGRKT, PLSCR1, POGK, POLR1C, POLR2J3, POMZP3, PPARD, PPIF, PPIL3, PPP3CC, PPP4R3B, PRCP, PRDX6, PRIMPOL, PRKAB1, PRKCD, PRR3, PRR5L, PSD3, PSMA2, PSMA6, PSME3IP1, PSTK, PSTPIP2, PTAFR, PTER, PTGER4, PTMS, PTPN11, PTRH2, PXK, PYM1, PYROXD1, R3HCC1L, RAB27A, RAB5A, RAB5C, RAB5IF, RAB9A, RABEP2, RABGAP1L, RABGEF1, RAD1, RAD51AP1, RAP1A, RAPGEF2, RBM25, RBM4, RBSN, RCBTB1, RCBTB2, RECK, REEP3, REL, RENBP, RER1, RFC2, RGS12, RIC1, RIN3, RITA1, RMC1, RNF10, RNF115, RNF135, RNF146, RNF168, RNF20, RNF213, RNF24, RNF4, RNH1, RNMT, RPE, RPF2, RPL31, RPN2, RPP30, RPP38, RPS15A, RPS19BP1, RSPH3, RTCA, RWDD1, RWDD2A, RXRA, SAMD4B, SAMD9, SAMD9L, SANBR, SAR1A, SAR1B, SBF2, SCNM1, SDCCAG8, SDF2, SEC22A, SELENOO, SEPTIN2, SERPINB8, SET, SETD4, SETMAR, SFXN2, SFXN4, SGF29, SGK3, SGPL1, SGTB, SHFL, SIDT2, SIGLEC15, SIGLEC9, SINHCAF, SLC11A1, SLC23A2, SLC25A19, SLC25A51, SLC29A1, SLC35A3, SLC35E3, SLC36A1, SLC38A12, SLC38A6, SLC38A9, SLC39A11, SLC68A1, SLCO3A1, SLFN11, SLFN12, SMAP1, SMAP2, SMARCA4, SMCO4, SMIM15, SMN1, SMN2, SMOX, SMPD2, SMUG1, SNRPN, SNX29, SNX4, SNX9, SP100, SP140L, SPACA6, SPAG5, SPATA20, SPATS2, SPINK1, SPTLC2, SRC, SRD5A3, SRGAP2C, SRP9, SRPK1, ST6GALNAC6, ST7, STAT1, STAT2, STAU1, STEAP3, STIM1, STK10, STX11, STYXL1, SUFU, SUGT1, SUMF2, SYPL1, TAMM41, TAS2R14, TBC1D22A, TBC1D9, TBPL1, TBXAS1, TCERG1, TCTN1, TDP1, TDRD3, TEN1, TESK2, TFDP2, TFIP11, TFPI, THADA, THUMPD1, THUMPD2, TIMM17A, TIMM17B, TIMM23, TIMM9, TIPRL, TLR2, TLR5, TM2D3, TMED3, TMEM126B, TMEM187, TMEM219, TMEM230, TMEM248, TMEM254, TMEM33, TMEM70, TMEM91, TMUB2, TNFRSF1A, TNFRSF9, TNFSF13B, TNIK, TNIP3, TOMM40, TOR1AIP2, TPCN1, TPD52L2, TPRKB, TRAF3, TRIM61, TRIQK, TRNAU1AP, TSEN15, TSLIG1, TSPAN14, TTC31, TTC38, TTC39B, TTLL4, TULP4, TXNRD1, TYK2, U2AF2, UBA2, UBA7, UBE2D4, UBE2J2, UBE2L3, UBQLN1, UGCG, UGGT2, UQCC2, UQCR11, UQCRB, UQCRC2, URGCP, USP14, USP15, USP9Y, UTP6, VAMP4, VKORC1, VMA22, VMP1, VOPP1, VPS29, VRK2, VRK3, WASHC3, WDFY1, WDR20, WDR27, WDR4, WDR89, WIPF1, WRAP53, WWOX, WWP1, WWP2, XPNPEP1, XPNPEP3, XRCC4, YIF1B, YIPF1, YRDC, YWHAE, ZBED11, ZBED5, ZBED8, ZBP1, ZCCHC10, ZFAND5, ZMAT5, ZMYM5, ZNF146, ZNF232, ZNF266, ZNF267, ZNF268, ZNF317, ZNF34, ZNF438, ZNF468, ZNF554, ZNF577, ZNF677, ZNF684, ZNF71, ZNF717, ZNF738, ZNF749, ZNF814, ZNG1E, ZNG1F, ZP3, ZRANB2, ZRSR2, ZSCAN2, ZSCAN21

Column: media-1.xlsx-Macrophages_Candidate_Genes-Unnamed_4
Caption: immune genes, we analyzed long-read transcriptomic datasets published for macrophages26 and healthy human tissues27 (**Table S1**)
Genes (132): ABHD12, ACAA1, ACVR1, ADCY3, ANXA1, APBB1IP, APOL2, ARMC8, ARPC1B, ARSB, ASAH1, ATG7, BRK1, CANT1, CASP8, CBFB, CBLB, CD300C, CD300LF, CFH, CLEC12A, CLEC7A, CMKLR1, COX15, CPNE3, CPPED1, CTSB, CTSS, CYRIB, DCLRE1C, DPP8, ENPP2, EPHB6, FAM3A, FCAMR, FCGR2A, FFAR2, FGR, FOLR3, FPR1, FPR2, GAPT, GBA1, GBP3, GBP4, GBP5, GCA, GHDC, GLIPR1, GPS2, HCK, HMOX2, HRH1, IFIH1, IFIT1, IFNAR2, IFNGR2, IKZF1, IL15, IL1RAP, IL1RN, IL36B, IL6ST, ITCH, KCNAB2, KLRK1, KMT5B, LILRA6, LILRB2, LIPA, LPAR1, LPXN, LY96, MAPK8, MCOLN2, MILR1, MS4A1, MX1, NAIP, NBN, NCK1, NUB1, PAK1, PARP4, PARP9, PCBP2, PDPK1, PDZD11, PIK3AP1, PJA2, PLA2G4C, PLEKHA1, PLGRKT, PLSCR1, PPARD, PRCP, PRDX6, PRKCD, PSMA2, PSMA6, PTAFR, PTGER4, PXK, RAB27A, RAB5C, RAP1A, REL, RNF135, RNF168, SETD4, SHFL, SLC11A1, SNX4, SP100, SRC, SRPK1, ST7, STAT1, STAT2, STK10, TIMM9, TLR2, TLR5, TNIP3, TSPAN14, TYK2, USP14, WIPF1, ZBP1, ZCCHC10, ZP3, ZRANB2

Column: media-1.xlsx-Macrophages_Candidate_Genes_2-Unnamed_4
Caption: immune genes, we analyzed long-read transcriptomic datasets published for macrophages26 and healthy human tissues27 (**Table S1**)
Genes (83): ADAM10, ANXA1, ARMC8, ASAH1, ATG7, AZI2, C5AR1, CAB39L, CASP8, CD300LF, CDADC1, CLEC4A, CLEC7A, CMKLR1, COX15, CYRIB, EFHC2, FFAR2, FGR, GBA1, GBP3, GBP4, GBP5, GIPC1, GPNMB, GPS2, HCK, IFIH1, IFIT1, IFNAR2, IFNGR2, IGBP1, IKZF1, IL13RA1, IL15, IL1RAP, IL1RN, IL6ST, INHBA, ITCH, KLRK1, KMO, LILRA6, LILRB2, LPAR1, MCOLN2, MKKS, MX1, NAIP, NFYB, NKIRAS1, NUB1, PANX1, PARP9, PELI3, PID1, PLSCR1, PSMA2, PSMA6, PTAFR, PTGER4, REL, RNF135, RNMT, SETD4, SHFL, SLC11A1, SP100, SRC, ST7, STAT1, STAT2, TIMM9, TLR2, TLR5, TRAF3, TYK2, UGCG, VRK2, ZBP1, ZCCHC10, ZP3, ZRANB2

Column: media-1.xlsx-Macrophages_Candidate_Genes_3-Unnamed_4
Caption: immune genes, we analyzed long-read transcriptomic datasets published for macrophages26 and healthy human tissues27 (**Table S1**)
Genes (16): AZI2, IFIH1, IFIT1, IFNAR2, ITCH, MX1, REL, RNF135, SHFL, SP100, STAT1, STAT2, TLR2, TRAF3, TYK2, ZBP1

Column: media-3.xlsx-WT_vs_2S_ko-Gene
Caption: we identified 94 ISGs (adj. p-value < 0.05, log2fold change > 2) (Fig. S9; **Table S3**)
Genes (177): ADM, AMOTL2, ANGPTL6, ANKRD1, APOL1, APOL2, APOL3, APOL6, BACH2, BATF2, BIRC3, BTN3A1, C1R, CA13, CASP4, CASP7, CCDC68, CCL2, CCN1, CCN2, CD274, CDC42EP2, CEBPD, CFB, CIMAP1B, CLDN23, CMPK2, CPNE4, CRISPLD2, CRYBG1, CSF1, CYP24A1, DACT1, DDX60, DDX60L, DHX58, DISC1, DTX3L, DTX4, EDN1, EIF2AK2, EPAS1, EPGN, ERAP2, ETV7, FAM13C, FAT3, FSIP1, FST, GADD45B, GBP1, GBP2, GBP3, GBP5, GPC3, HAPLN3, HEG1, HELZ2, HERC5, HERC6, HES4, HLA-E, HS3ST4, ICAM1, ID1, IFI16, IFI27, IFI35, IFI44, IFI44L, IFI6, IFIH1, IFIT1, IFIT2, IFIT3, IFIT5, IFITM1, IL15RA, IL4R, IL6, IRF1, IRF2, IRF7, IRF9, ISG15, KCNH5, KDM7A, KLF6, LAMP3, LIMA1, LIPA, MAFF, MEOX1, MOB3C, MT2A, MX1, MX2, MYADM, MYD88, NAB2, NLRC5, NMI, NNMT, NYAP2, OAS1, OAS2, OAS3, OASL, OGFR, OLR1, PARP12, PARP14, PARP9, PDZD2, PLEKHA4, PLSCR1, PLSCR4, PML, PRUNE2, PSMB9, PTPRE, REC8, RELB, RIGI, RMI2, RNF19B, SAMD4A, SAMD9, SAMD9L, SAMHD1, SBNO2, SECTM1, SERPING1, SH3TC1, SHFL, SLC15A3, SLC25A28, SLC8A1, SLFN5, SP100, SP110, SP140, SPOCD1, STAT1, STAT2, STEAP4, STX11, TAP1, TBX15, TDRD7, THBS1, THEMIS2, TLDC2, TLE4, TLR3, TNFSF10, TRANK1, TRIM21, TRIM22, TRIM25, TRIM34, TRIM38, TRIM5, TRIM56, TRIM69, TUBB8, TYMP, UBA7, UBE2L6, UBE2QL1, USP18, UTS2B, VAV3, WTIP, XAF1, ZC3HAV1, ZNFX1
